Paper: PMC7673937
Source: Rummagene, which extracts columns of genes from supplementary tables. Genes are given as human symbols even where the study used another organism, and not in the table's order.

Column: 7617261.f1.docx-0-Symbol
Caption: Figure S1. The docking pocket of target proteins predicted by POCASA v1.1, and the order of pocket volume is from large to small: a–e. Table S1. The targets of cancer-related pain in DisGeNET. Table S2. The targets of cancer-related pain in GeneCards. Table S3. The targets of cancer-related pain in OMIM. Table S4. All the GTF compounds. Table S5. Potential targets of GTF compounds downloaded from TCMSP database. Table S6. Potential targets of BMK active compounds downloaded from PharmMapper database. Table S7. The PDB information for core protein  Click here for additional data file
Genes (64): ABCB1 ADM AGER AKT1 ALB AQP1 AVP BDKRB1 BDKRB2 CACNA2D1 CNR1 COMT CRH CRHR1 CSF2 CSF3 CXCL8 CXCR4 CYP17A1 DISC1 DRD2 EDN1 GAL GCH1 GFRA1 GRIN1 GRM5 HCRT HGF HMGB1 HOXD1 HRH1 HTR1A HTR2C HTR3B HTR7 IFNA2 IL1RN IL2 KNG1 NPPA NPPB NPR1 NRG1 NTRK1 NTSR1 OPRK1 OPRM1 OXT PDYN PENK PLCB1 PNOC POMC PROKR1 SCN10A SCN9A SLC9A1 TAC1 TNF TRH TRPA1 TRPV1 VIP

Column: 7617261.f1.docx-1-Gene_Symbol
Genes (304): ABCC1 ADORA1 AGTR1 AKT3 AMHR2 ANGPT2 ANPEP APEX1 APOH ATF3 ATP7B ATR AXIN1 AXIN2 BAD BAG1 BARD1 BAX BCL2 BCL2L11 BCL3 BDKRB1 BGLAP BIRC3 BMP4 BRAF BRCA1 BRCA2 BRIP1 CASP5 CASP8 CASR CAT CCL4 CCN2 CCNB1 CCNE1 CCR6 CD24 CD274 CD34 CD36 CD4 CD80 CD9 CDH5 CDK2 CDKN1A CDKN2A CDKN2B CEACAM6 CLU COL17A1 COX5A CREB1 CTSD CTSK CXCL1 CYP1A1 CYP1B1 CYP2E1 DAPK1 DCC DCK DCTN1 DDIT3 DMD DNM2 DRD2 E2F1 E2F4 EGF EIF4E EP300 EPCAM EPOR ERBB3 ERBB4 ERCC1 ESR2 EWSR1 FAS FBXW7 FGF1 FHIT FIP1L1 FLCN FLG FLT3 FLT4 FSCN1 FURIN FZD8 G6PD GATA1 GDNF GH1 GJA1 GLI1 GLI3 GNRH1 GPX2 GRIN2B GSTP1 GZMB H2AC18 HBEGF HDAC1 HDC HLA-A HLA-DQB1 HMGA2 HMOX1 HNF4A HNRNPA2B1 HPRT1 HSP90AA1 HSP90B1 HSPA1A HSPA8 IFNA1 IFNG IGF1 IGFBP3 IL10 IL12B IL16 IL24 IL6 IL6R INHA INS IRS1 ITGAV JAG1 KIT KLF4 KLK10 KLK3 KLK5 KRAS KRT10 KRT14 KRT19 KRT8 L1CAM LDHA LEP LGALS3 LPL MAGEA1 MAP2K2 MAPT MB MBD4 MC1R MCL1 MDM2 MECOM MEFV MET MFN2 MKI67 MMP11 MMP2 MMP9 MPL MPO MSH2 MSH3 MT-CO2 MTHFR MUC1 MUC5AC MUTYH MYO5A NAT1 NCOA3 NF1 NF2 NFE2L2 NFKB1 NGFR NME1 NOS1 NOS2 NOS3 NOTCH1 NOTCH3 NRAS NRG1 NRP1 NTRK2 OCA2 ODC1 OGG1 PALB2 PAX8 PCNA PDGFB PDGFRL PECAM1 PIK3R1 PIK3R2 PKM PLAT PLAU PLCG1 PLG POU5F1 PPARG PPM1D PRDM10 PRKCA PRKN PRNP PROS1 PSEN1 PTCH1 PTGER2 PTGER4 PTGS2 PTH PTK2 PTK2B PTPN11 PTPN12 PTPN13 PTPRJ RAD51 RAD51C RAD54B RAF1 RARA RARB ROS1 RUNX2 RUNX3 SAT1 SERPINB2 SERPINE1 SH2B3 SHC1 SIRT1 SLC2A1 SLCO1B3 SMAD2 SMAD3 SMAD4 SMAD7 SNAI1 SNCA SOST SOX10 SPINK7 SQSTM1 SS18 ST14 STAT1 TACR1 TBX1 TCF7 TCF7L2 TEK TFRC TGFA TGFB3 TLR1 TLR10 TLR3 TLR7 TLR9 TNFRSF11B TNFSF10 TNNI3 TOP1 TP53BP1 TPO TPX2 TRPM8 TRPV1 TSG101 TSPO TUG1 TYMP TYMS TYR UBE3A UGT1A1 VCAM1 VCP VEGFD VHL VIP WIF1 WNT1 WRN XPA XRCC2 XRCC3 XRCC5 YAP1 ZEB1 ZNF217

Column: 7617261.f1.docx-1-Gene_Symbol_1
Genes (299): ABCA1 ABCB1 ABCC2 ABCG2 ABRAXAS1 ACTC1 ACVR2A ADIPOQ AFP AIFM1 AKT2 ALB ALK ALOX5 AMACR ANGPT1 ANXA5 APAF1 APC APOB APOE AR ARAF ARID1A ATM ATP7A ATRX AURKA AXL BAK1 BAP1 BID BIRC2 BMPR1A BNIP3 BUB1 BUB1B CASP2 CASP7 CASP9 CCKBR CCL11 CCL2 CCL22 CCL5 CCNA2 CCND1 CCND3 CD247 CD40 CD44 CD59 CD86 CD8A CDC42 CDC6 CDC73 CDH13 CDH2 CDK1 CDK4 CDK5 CDKN1B CDKN3 CDX2 CEACAM5 CFLAR CFTR CHKB CLDN1 CLDN7 CNR1 COL11A1 COL1A2 COMT CP CRP CSF1 CST3 CTAG1B CTLA4 CTSB CUL1 CXCL10 CXCR4 CYP17A1 CYP1A2 DACT1 DCN DES DHFR DICER1 DLC1 DNMT1 DOCK8 DPH1 DPYD DUSP1 E2F3 EBAG9 ECRG4 EDN1 EDNRA EEF1A1 EEF1A2 EGFR ELANE ELAVL1 ENG EPHA2 EPHA3 EPHB2 EPHB4 EPHX1 EPO ESR1 EZH2 EZR F2R F2RL3 FABP2 FADD FGF2 FGF7 FGFR1 FGFR3 FH FLT1 FN1 FOS FOXM1 FOXO3 FOXP3 GADD45A GAPDH GATA4 GHRL GNAS GPC3 GRB2 GRIN2A GRN GSN GSTM1 GUCY2C GUSB HDAC9 HFE HIF1A HLA-B HPGD HPN HPSE HSPA4 HSPB1 HSPB2 HSPD1 HTR3A IDH1 IDH2 IFNA2 IGF2R IKZF1 IL15 IL1B IL1RN IL2RB IL4 IL5 IL7 INHBA IRF5 ITGA2 ITGB4 JAK1 KITLG KLK6 KMT2C KRT7 LCOR LEF1 LIMK1 LMNA LRP1 LTA MAP2K1 MAP3K1 MAPK14 MAX MECP2 MFAP5 MGMT MLH1 MLH3 MME MMP14 MMP3 MMP7 MRE11 MSH6 MT-CO1 MT-CYB MTA1 MTOR MUC2 MUC4 MUC6 MYC MYLK NAMPT NANOG NFKBIA NGF NKX2-1 OPCML OPRK1 P2RX7 PAEP PAX3 PDCD1 PDGFRB PDYN PENK PHB1 PIK3R3 PMP22 PMS2 PON1 PPP2R1B PRKAR1A PRL PRSS1 PTGS1 RAD51D RETREG1 RHOA S100A4 S100A9 SDHB SDHC SDHD SELP SEMA4A SEPTIN9 SERPINA3 SERPINB3 SERPINC1 SETD2 SFRP1 SKP2 SLC4A1 SLC6A4 SLPI SMARCB1 SNCG SOD2 SPINK1 SPINT1 SPP1 SRC SSX1 STAT3 STAT4 STAT5B STAT6 SYNE1 TCF3 TET2 TFF1 TFG TG TGFB2 TGFBR2 THBS2 TIMP2 TIMP3 TLR4 TLR6 TLR8 TNF TNFRSF10A TNFRSF10B TNFRSF10C TNFRSF10D TNFRSF1A TOP2A TP73 TRIM28 TSC1 TTR VDR VEGFC VTN VWF WNT2B WNT3A WNT5A WT1 XRCC1

Column: 7617261.f1.docx-1-Gene_Symbol_2
Genes (293): ABL1 ACE AKT1 ALDH1A1 ALOX12 ALPL ALPP AMBP ANXA2 APOA1 AREG B2M BCL10 BCL2L1 BCOR BDNF BECN1 BIRC5 BLACAT1 BMI1 BMP2 BMP6 BMPR2 BSG CA9 CACNA1G CACNA1H CADM1 CALB2 CALCA CALR CARS2 CASP3 CAV1 CCL3 CCND2 CCR5 CCT5 CD40LG CD46 CD82 CDC25A CDC25C CDH1 CDK6 CDKN2C CEACAM3 CFH CHEK1 CHEK2 CIITA CLDN4 CNBP COL1A1 COL2A1 CSF1R CSF2 CSF3 CTNNA1 CTNNB1 CTNND1 CTSL CXCL12 CXCL8 CXCR2 CYCS CYP19A1 CYP24A1 CYP2C9 CYP2D6 CYP3A4 DIABLO DKK1 DNMT3A DNMT3B E2F2 EDN3 EDNRB EGR1 EIF4EBP1 EIF4G1 ENO2 ERBB2 ERCC2 ERCC6 ETS1 ETV4 F2 F3 F5 FANCM FASLG FASN FBLN1 FCGR3A FGF23 FGFR2 FLI1 FLNA FLVCR1 FOLH1 FOSL1 FSHR FST FUS FUT4 FZD6 GAST GCLC GDF15 GNRHR GPER1 GPR68 GRP GRPR GSK3B HDAC2 HGF HLA-G HMBS HMGB1 HNF1B HP HRAS HSD17B1 HSPA5 HTRA1 ICAM1 ICOSLG IFI27 IGF1R IGF2 IGFBP2 IL12A IL13 IL17A IL18 IL1A IL1R1 IL1RAPL2 IL2 IL2RA IL3 ILK IRF1 ITGAM ITGB1 ITGB3 JAK2 JUN JUP KCNA1 KDR KLF6 KLK4 KLK7 KLK8 KLRK1 KRT17 KRT18 KRT20 LASP1 LCK LCN2 LGALS1 LGALS3BP LIF LIFR LOX LPAR1 LRP5 LRP6 MAOA MAP2K4 MAP2K7 MAPK1 MAPK3 MAPK8 MAPK9 MBL2 MCC MEN1 MIF MITF MLF1 MMP1 MMP12 MMP13 MSLN MTR MUC16 MVP MYCN MYD88 MYH11 NAT2 NBN NDRG1 NLRP3 NOD2 NOTCH2 NPM1 NPPB NQO1 NTN1 NTRK1 NTS OPRM1 PARP1 PDGFRA PDPN PGR PIK3CA PIK3CB PIK3CG PLA2G2A PLAUR PLK1 PMS1 POLE POMC PRKD1 PROM1 PTEN PTPA PTTG1 PXN RAC1 RAD51B RASSF1 RB1 RECK RELA RET RPS6KB1 RRAS2 RUNX1T1 S100A8 S100B SDHA SDHAF2 SELE SERPINA1 SERPINB5 SNAI2 SOCS1 SOCS3 SOD1 SOX2 SOX9 SP1 SPARC SPG7 SPIN1 SST STK11 SULF1 TCF4 TERT TGFB1 TGFBI TGFBR1 TGM2 TH THBS1 THPO TIMP1 TJP1 TKT TLR2 TLR5 TMEM127 TNFRSF11A TNFRSF1B TNFRSF9 TNFSF11 TNFSF13B TP53 TP63 TSC2 TSHR TWIST1 TXN U2AF1 UGT1A6 VEGFA VIM WFDC2 WWOX XIAP XRCC6 YBX1 ZEB2

Column: 7617261.f1.docx-4-Gene_symbol
Genes (212): ABCG2 ACACA ACADM ACHE ACLY ACOX1 ACP3 ADH1C ADRA1A ADRA1B ADRA1D ADRA2A ADRB1 ADRB2 AHR AHSA1 AKR1B1 AKR1C3 AKT1 ALOX5 AR AUH BAX BCL2 BCL2L1 BIRC5 CA2 CACNA1S CASP3 CASP8 CASP9 CAV1 CCL2 CCNA2 CCNB1 CCND1 CD40LG CDK2 CDKN1A CDKN2A CHEK1 CHEK2 CHRM1 CHRM2 CHRM3 CHRM4 CHRM5 CHRNA2 CHRNA7 CHUK CLDN4 COL1A1 COL3A1 CRP CTRB1 CTSD CXCL10 CXCL11 CXCL2 CXCL8 CYP1A1 CYP1A2 CYP1B1 CYP2B6 CYP3A4 DCAF5 DECR1 DIO1 DPP4 DRD1 DUOX2 E2F1 E2F2 ECE1 ECI1 EGF EGFR EHHADH EIF6 ELK1 ERBB2 ERBB3 ESR1 ESR2 F10 F2 F3 F7 FASN FOS G6PD GABRA1 GABRA2 GABRA3 GABRA5 GJA1 GSK3B GSTM1 GSTM2 GSTP1 HADHB HAS2 HIF1A HK2 HMOX1 HSF1 HSPA5 HSPB1 HTR2A HTR3A ICAM1 IFNG IGF2 IGFBP3 IKBKB IL10 IL1A IL1B IL2 IL6 INSR IRF1 JUN KCNH2 KCNMA1 KDR LTA4H MAOA MAOB MAP2 MAPK1 MAPK8 MGAM MMP1 MMP2 MMP3 MMP9 MPO MYC NCF1 NCOA1 NCOA2 NFE2L2 NFKBIA NKX3-1 NOS2 NOS3 NOX1 NOX3 NPEPPS NQO1 NR1I2 NR1I3 NR3C2 ODC1 OPRD1 OPRM1 PARP1 PCOLCE PDE10A PDE3A PGR PIK3CG PIM1 PLAT PLAU PON1 POR PPARA PPARD PPARG PPP3CA PRKCA PRKCB PRSS1 PSMD3 PTEN PTGER3 PTGS1 PTGS2 PTPN1 RAF1 RASA1 RASSF1 RB1 RELA RUNX1T1 RUNX2 RXRA SCN5A SELE SERPINE1 SLC2A4 SLC6A2 SLC6A3 SLC6A4 SLPI SOD1 SPP1 SREBF1 STAT1 SULT1E1 TGFB1 THBD TNF TOP1 TOP2A TP63 UGT1A1 VCAM1 VEGFA XDH

Column: 7617261.f1.docx-5-Gene_symbol
Genes (58): ACADS ACBD6 ACBD7 ADAM17 AMD1 APOC2 AR ARHGAP11A ARHGEF12 BAX CALML3 CAPN9 CHFR CPSF3 CPSF4 CSDE1 CUL5 CYP24A1 CYP3A4 DAPK3 DHPS DHRS1 DRAP1 ECH1 EIF2AK2 ESR1 ESRRG F13A1 FGF23 GBP1 GC GLYR1 HNRNPR IDE KIF14 LTF MEX3D MTRR NFKB1 NPR1 PGR POT1 PRKCA PRPS1 PTGER4 PTPRN PUS1 RAC1 RANBP2 RBKS RGS18 RGS6 RUNX1T1 RUVBL1 SNAI1 SOD2 TCF3 VDR

Column: 7617261.f1.docx-6-Target
Genes (8): AVPR2 BRD4 CCND1 CX3CL1 MAPK1 MAPK8 PTGS2 TRPV1
